Gene lists read by software from the paper's tables and supplementary files (Rummagene). Names were converted to human gene symbols, whatever the organism studied; row order is not kept.

Genes (13): NAALAD2 GPHB5 IL22 UNC13B HS3ST2 ARL16 MTFP1 SEZ6 MRPS35 MYCL PCDHB11 TTC22 DZANK1
Column: 41388_2019_868_MOESM2_ESM.xlsx-Supplementary_Table_1-Unnamed_299
Caption: frequency of copy number gains and losses recapitulated findings from previous studies (Supplementary Fig. **1a–d**)  Supplementary Tables (PDF)

Genes (15): MED15 ANKRD13B SEMA4D PRPF38B NOXRED1 WASHC3 MVP UQCC1 CD300E TPSB2 PCDHB10 MYOC ATG101 RDH10 NAALADL1
Column: 41388_2019_868_MOESM2_ESM.xlsx-Supplementary_Table_1-Unnamed_300
Caption: frequency of copy number gains and losses recapitulated findings from previous studies (Supplementary Fig. **1a–d**)  Supplementary Tables (PDF)

Genes (16): ANP32B PCMTD2 GJD3 MANSC4 PCDHB9 NASP NACA2 UPB1 RAD51AP2 ARHGAP9 KCNE3 JDP2 CEP83 LRRC8D HS3ST6 NUBP2
Column: 41388_2019_868_MOESM2_ESM.xlsx-Supplementary_Table_1-Unnamed_301
Caption: frequency of copy number gains and losses recapitulated findings from previous studies (Supplementary Fig. **1a–d**)  Supplementary Tables (PDF)

Genes (15): PRMT6 GPN3 TUBA8 PCDHB8 ANKRD46 PDIA2 IKZF4 MRGBP OTOP3 KRT222 ISCA2 ZNF263 AGPAT2 NBL1 IL18BP
Column: 41388_2019_868_MOESM2_ESM.xlsx-Supplementary_Table_1-Unnamed_302
Caption: frequency of copy number gains and losses recapitulated findings from previous studies (Supplementary Fig. **1a–d**)  Supplementary Tables (PDF)

Genes (15): MORN2 SPTLC1 DPP3 KRT40 ACOT4 TRAP1 NCF2 LRATD2 GOLPH3L SPTLC3 UNKL GLTP PCDHB7 SKA2 ADA2
Column: 41388_2019_868_MOESM2_ESM.xlsx-Supplementary_Table_1-Unnamed_303
Caption: frequency of copy number gains and losses recapitulated findings from previous studies (Supplementary Fig. **1a–d**)  Supplementary Tables (PDF)

Genes (13): TTC8 CFAP418 NDUFS2 POMT1 PCDHB6 A4GALT RAVER2 SPATS2 AP5S1 CLEC3A KCNK7 MCRIP1 MIEF2
Column: 41388_2019_868_MOESM2_ESM.xlsx-Supplementary_Table_1-Unnamed_304
Caption: frequency of copy number gains and losses recapitulated findings from previous studies (Supplementary Fig. **1a–d**)  Supplementary Tables (PDF)

Genes (15): PCDHB4 CAPRIN2 RBM7 RUSF1 SMC2 FGGY SLC5A10 TMEM74B VPS13B GPR142 CHST4 NDUFS5 ARL6IP4 TC2N MOV10L1
Column: 41388_2019_868_MOESM2_ESM.xlsx-Supplementary_Table_1-Unnamed_305
Caption: frequency of copy number gains and losses recapitulated findings from previous studies (Supplementary Fig. **1a–d**)  Supplementary Tables (PDF)

Genes (15): TAOK3 MCOLN3 MPZL2 RRAGA OST4 MIEF1 TMEM106C NFIA PCDHB3 LMF1 MPHOSPH6 SLC7A13 SLC24A4 ZACN SMCR8
Column: 41388_2019_868_MOESM2_ESM.xlsx-Supplementary_Table_1-Unnamed_306
Caption: frequency of copy number gains and losses recapitulated findings from previous studies (Supplementary Fig. **1a–d**)  Supplementary Tables (PDF)

Genes (15): PCDHB2 NUTF2 SLC22A15 POP5 RASGRP2 DGCR8 ZNF747 TMEM74 NFYC SIRPG NABP2 SLC47A2 LRRC37A3 ZBTB6 SLC25A29
Column: 41388_2019_868_MOESM2_ESM.xlsx-Supplementary_Table_1-Unnamed_307
Caption: frequency of copy number gains and losses recapitulated findings from previous studies (Supplementary Fig. **1a–d**)  Supplementary Tables (PDF)

Genes (16): KLRF2 GNB1L ANAPC5 RBM38 YPEL2 NEK6 PCDHAC2 RNPC3 ANTKMT NGF PGBDF DEGS2 BHLHE41 COQ7 GLYAT FAM91A1
Column: 41388_2019_868_MOESM2_ESM.xlsx-Supplementary_Table_1-Unnamed_308
Caption: frequency of copy number gains and losses recapitulated findings from previous studies (Supplementary Fig. **1a–d**)  Supplementary Tables (PDF)

Genes (14): BCL2L14 SBSPON PCDHAC1 FERMT1 LRRC40 CDK2AP2 TUG1 NHLH1 ENTR1 MRPS34 ARHGEF33 ANAPC7 SLFN13 MSLN
Column: 41388_2019_868_MOESM2_ESM.xlsx-Supplementary_Table_1-Unnamed_309
Caption: frequency of copy number gains and losses recapitulated findings from previous studies (Supplementary Fig. **1a–d**)  Supplementary Tables (PDF)

Genes (14): SLC35G3 NHLH2 TCIRG1 KIF16B BTBD17 NOXA1 PCDHA13 CNBD1 SIRAL2 TRIAP1 IGSF6 DEPDC1 PRR14 RPAP3
Column: 41388_2019_868_MOESM2_ESM.xlsx-Supplementary_Table_1-Unnamed_310
Caption: frequency of copy number gains and losses recapitulated findings from previous studies (Supplementary Fig. **1a–d**)  Supplementary Tables (PDF)

Genes (15): IRX5 UNC45B NIT1 SLC30A8 VKORC1 TTC38 NT5DC3 NDC1 RDH12 RERGL CCL27 TASP1 PCDHA12 PVALEF RTN3
Column: 41388_2019_868_MOESM2_ESM.xlsx-Supplementary_Table_1-Unnamed_311
Caption: frequency of copy number gains and losses recapitulated findings from previous studies (Supplementary Fig. **1a–d**)  Supplementary Tables (PDF)

Genes (12): LRIF1 PCDHA11 STUB1 IL23A COL22A1 NOTCH2 PIP4K2C RUNDC1 USP20 PRG3 METRN BCAS4
Column: 41388_2019_868_MOESM2_ESM.xlsx-Supplementary_Table_1-Unnamed_312
Caption: frequency of copy number gains and losses recapitulated findings from previous studies (Supplementary Fig. **1a–d**)  Supplementary Tables (PDF)

Genes (13): ACTL7B VMA12 TMBIM4 DDX27 YAP1 SNX31 PCDHA10 DNAJA2 SLX1B MIOX GSC NPR1 MINDY1
Column: 41388_2019_868_MOESM2_ESM.xlsx-Supplementary_Table_1-Unnamed_313
Caption: frequency of copy number gains and losses recapitulated findings from previous studies (Supplementary Fig. **1a–d**)  Supplementary Tables (PDF)

Genes (15): SERPINA12 TMEM64 GPR75-ASB3 ACTL7A RBM14 ZNF334 CTTNBP2NL PCDHA8 VPS29 PLBD1 PRR5 PROCA1 DCTPP1 BCKDK NRAS
Column: 41388_2019_868_MOESM2_ESM.xlsx-Supplementary_Table_1-Unnamed_314
Caption: frequency of copy number gains and losses recapitulated findings from previous studies (Supplementary Fig. **1a–d**)  Supplementary Tables (PDF)

Genes (15): NRDC METTL22 PRIMA1 PYROXD1 ZFP64 PCDHA7 INKA2 TPCN1 ADCK5 DHRS13 GADD45G KATNB1 KLRC4-KLRK1 PEX26 CDC42EP2
Column: 41388_2019_868_MOESM2_ESM.xlsx-Supplementary_Table_1-Unnamed_315
Caption: frequency of copy number gains and losses recapitulated findings from previous studies (Supplementary Fig. **1a–d**)  Supplementary Tables (PDF)

Genes (13): YBX1 ZNF267 NXF1 GNG12 TRMU PCDHA6 DNAJC22 ARFGAP1 SPIN1 SSH1 TSNARE1 PPP1R36 GDPD3
Column: 41388_2019_868_MOESM2_ESM.xlsx-Supplementary_Table_1-Unnamed_316
Caption: frequency of copy number gains and losses recapitulated findings from previous studies (Supplementary Fig. **1a–d**)  Supplementary Tables (PDF)

Genes (14): TEX19 SEC61B KYAT3 EMC8 ERICH5 EDEM2 NTRK1 SLC38A6 RHOF KAT5 PCDHA5 ADAMTS20 THOC6 ZMAT5
Column: 41388_2019_868_MOESM2_ESM.xlsx-Supplementary_Table_1-Unnamed_317
Caption: frequency of copy number gains and losses recapitulated findings from previous studies (Supplementary Fig. **1a–d**)  Supplementary Tables (PDF)

Genes (13): ARMH4 PCDHA4 KREMEN2 HYOU1 CDC42SE1 MAPK15 VSIG10 CACNG3 SEPTIN3 DOK5 ROR1 SPX SLC27A4
Column: 41388_2019_868_MOESM2_ESM.xlsx-Supplementary_Table_1-Unnamed_318
Caption: frequency of copy number gains and losses recapitulated findings from previous studies (Supplementary Fig. **1a–d**)  Supplementary Tables (PDF)

Genes (13): WIPF2 PCDHA3 PAGR1 TMEM167B TESC DUSP16 SUSD2 KIZ TUBB3 DDR2 ZNRD2 ATP6V0D2 SLC35D2
Column: 41388_2019_868_MOESM2_ESM.xlsx-Supplementary_Table_1-Unnamed_319
Caption: frequency of copy number gains and losses recapitulated findings from previous studies (Supplementary Fig. **1a–d**)  Supplementary Tables (PDF)

Genes (14): OLFML3 PCDHA2 CNTRL CORO7 EIF4ENIF1 OPRD1 MXRA7 DBNDD2 CD2BP2 PTGR2 PARPBP SLC38A1 DRAP1 KRT25
Column: 41388_2019_868_MOESM2_ESM.xlsx-Supplementary_Table_1-Unnamed_320
Caption: frequency of copy number gains and losses recapitulated findings from previous studies (Supplementary Fig. **1a–d**)  Supplementary Tables (PDF)

Genes (13): SLC6A15 ACSS2 CDIPT PCDHA1 NSMCE2 SNRNP25 TAF6L CSRNP2 FAM161B PANX2 WDR5 OTUD7B ORC1
Column: 41388_2019_868_MOESM2_ESM.xlsx-Supplementary_Table_1-Unnamed_321
Caption: frequency of copy number gains and losses recapitulated findings from previous studies (Supplementary Fig. **1a–d**)  Supplementary Tables (PDF)

Genes (12): SPACA9 LRRC74A APOLD1 OVGP1 SLFN5 ROGDI CFDP1 ZNF707 RIC8B ATP5MG TOMM22 RNF114
Column: 41388_2019_868_MOESM2_ESM.xlsx-Supplementary_Table_1-Unnamed_322
Caption: frequency of copy number gains and losses recapitulated findings from previous studies (Supplementary Fig. **1a–d**)  Supplementary Tables (PDF)

Genes (12): APPL2 ADAMTS13 RETREG3 SULF2 MRPL28 AMIGO1 SCGB1D2 ISM2 GSG1 PDXP PAFAH2 TMEM204
Column: 41388_2019_868_MOESM2_ESM.xlsx-Supplementary_Table_1-Unnamed_323
Caption: frequency of copy number gains and losses recapitulated findings from previous studies (Supplementary Fig. **1a–d**)  Supplementary Tables (PDF)

Genes (13): RHBDL3 ERN2 SBNO1 ZNF768 SACK1H PUS7L CEP128 ODF2L PRDX1 CACFD1 ASPHD2 SCGB1D1 NSFL1C
Column: 41388_2019_868_MOESM2_ESM.xlsx-Supplementary_Table_1-Unnamed_324
Caption: frequency of copy number gains and losses recapitulated findings from previous studies (Supplementary Fig. **1a–d**)  Supplementary Tables (PDF)

Genes (14): PAX7 PALB2 ANKRD63 PSIP1 FEM1C INHBE CGN MICAL3 FAABTP POLD3 KRT28 TBL3 RAB5IF TTC7B
Column: 41388_2019_868_MOESM2_ESM.xlsx-Supplementary_Table_1-Unnamed_325
Caption: frequency of copy number gains and losses recapitulated findings from previous studies (Supplementary Fig. **1a–d**)  Supplementary Tables (PDF)

Genes (14): DRAM1 ZNF668 GARIN2 TMTC1 INSL6 OR5I1 CPSF4L CTCF KRT24 PBX1 TMX4 MRTFA ELAPOR1 C5orf15
Column: 41388_2019_868_MOESM2_ESM.xlsx-Supplementary_Table_1-Unnamed_326
Caption: frequency of copy number gains and losses recapitulated findings from previous studies (Supplementary Fig. **1a–d**)  Supplementary Tables (PDF)

Genes (14): STARD10 GOLGA8F LRRC7 SLC35E3 CTNNBL1 NFAT5 TMEM229B SMIM5 SLC2A6 CDC42SE2 ZNF385C APOBEC3G ARMC5 PDC
Column: 41388_2019_868_MOESM2_ESM.xlsx-Supplementary_Table_1-Unnamed_327
Caption: frequency of copy number gains and losses recapitulated findings from previous studies (Supplementary Fig. **1a–d**)  Supplementary Tables (PDF)

Genes (13): NEU3 SHCBP1 TRPC7 NT5C1B-RDH14 SYNE3 ZNF687 FAM186B LYRM9 GPCPD1 SRCAP PDE4B XPNPEP3 SVOP
Column: 41388_2019_868_MOESM2_ESM.xlsx-Supplementary_Table_1-Unnamed_328
Caption: frequency of copy number gains and losses recapitulated findings from previous studies (Supplementary Fig. **1a–d**)  Supplementary Tables (PDF)

Genes (14): JMJD7 RDM1 TMEM117 ZNF608 STAB2 PARVG CDC50B ME3 RNPS1 CACHD1 KDM8 PALM2AKAP2 CPXM1 PDZK1
Column: 41388_2019_868_MOESM2_ESM.xlsx-Supplementary_Table_1-Unnamed_329
Caption: frequency of copy number gains and losses recapitulated findings from previous studies (Supplementary Fig. **1a–d**)  Supplementary Tables (PDF)

Genes (14): TMC5 PLA2G4B SAMD15 PRSS21 ZFP41 MIER1 GPR83 KCTD16 PFDN2 SLC2A4RG PYM1 CERK VEZT RPL35
Column: 41388_2019_868_MOESM2_ESM.xlsx-Supplementary_Table_1-Unnamed_330
Caption: frequency of copy number gains and losses recapitulated findings from previous studies (Supplementary Fig. **1a–d**)  Supplementary Tables (PDF)

Genes (13): GAS2L2 EFCAB6 NUDT21 SEMA6A PTBP2 RABEP2 TRIQK PGM1 MAN1B1 OTOR SARNP EML5 YIF1A
Column: 41388_2019_868_MOESM2_ESM.xlsx-Supplementary_Table_1-Unnamed_331
Caption: frequency of copy number gains and losses recapitulated findings from previous studies (Supplementary Fig. **1a–d**)  Supplementary Tables (PDF)

Genes (13): SRSF8 PIGC PRUNE1 DCTN3 ARRDC3 PMEPA1 MRPL40 NAA60 ZCCHC8 TUBA1C TBC1D28 WWP2 DPY19L4
Column: 41388_2019_868_MOESM2_ESM.xlsx-Supplementary_Table_1-Unnamed_332
Caption: frequency of copy number gains and losses recapitulated findings from previous studies (Supplementary Fig. **1a–d**)  Supplementary Tables (PDF)

Genes (14): EHD1 PRDM7 CASS4 DNASE2B NUDT14 FBXO43 TMC7 PCDHB16 FRMPD1 PI4KB SCYL2 ZC3H10 RTN4R CDRT15L2
Column: 41388_2019_868_MOESM2_ESM.xlsx-Supplementary_Table_1-Unnamed_333
Caption: frequency of copy number gains and losses recapitulated findings from previous studies (Supplementary Fig. **1a–d**)  Supplementary Tables (PDF)

Genes (12): ALG10 NATD1 ANKRA2 POLR3B SLC2A11 ADGRL4 EPPIN STIP1 DOLK CCDC197 ATF7IP2 CORO1A
Column: 41388_2019_868_MOESM2_ESM.xlsx-Supplementary_Table_1-Unnamed_334
Caption: frequency of copy number gains and losses recapitulated findings from previous studies (Supplementary Fig. **1a–d**)  Supplementary Tables (PDF)

Genes (13): TEDC2 DDX19B CLP1 APMAP PKLR ZNF510 HMHB1 SPRYD3 SERPINA11 CENPM CHFR HEATR9 SLC71A1
Column: 41388_2019_868_MOESM2_ESM.xlsx-Supplementary_Table_1-Unnamed_335
Caption: frequency of copy number gains and losses recapitulated findings from previous studies (Supplementary Fig. **1a–d**)  Supplementary Tables (PDF)

Genes (13): MCCC2 PKP1 ALG12 PROX2 RBM15 PAK5 GPIHBP1 FGD6 SF3B2 SLC61A1 HSD3B7 HABP4 ATXN2L
Column: 41388_2019_868_MOESM2_ESM.xlsx-Supplementary_Table_1-Unnamed_336
Caption: frequency of copy number gains and losses recapitulated findings from previous studies (Supplementary Fig. **1a–d**)  Supplementary Tables (PDF)

Genes (13): RALGAPB PLA2G2A CCDC85B GABARAPL2 KLHL38 PTGR1 EPB41L4A ZDHHC22 NOL12 DCLRE1B ITFG1 IL26 COX14
Column: 41388_2019_868_MOESM2_ESM.xlsx-Supplementary_Table_1-Unnamed_337
Caption: frequency of copy number gains and losses recapitulated findings from previous studies (Supplementary Fig. **1a–d**)  Supplementary Tables (PDF)

Genes (12): SCNM1 NRBP2 TRIM32 CRELD2 TMED8 RERG NEK8 PLA2G4A ERAP2 CAND1 JPH2 MON1B
Column: 41388_2019_868_MOESM2_ESM.xlsx-Supplementary_Table_1-Unnamed_338
Caption: frequency of copy number gains and losses recapitulated findings from previous studies (Supplementary Fig. **1a–d**)  Supplementary Tables (PDF)

Genes (12): ADAMTS8 FNBP1 WDR77 SALL4 WSB2 DNAJC14 PIGW PLA2G5 NETO2 SEPHS2 ARHGEF28 ZNF517
Column: 41388_2019_868_MOESM2_ESM.xlsx-Supplementary_Table_1-Unnamed_339
Caption: frequency of copy number gains and losses recapitulated findings from previous studies (Supplementary Fig. **1a–d**)  Supplementary Tables (PDF)

Genes (11): PRRX1 ZNFX1 C17orf78 TCF25 ZCRB1 SIL1 WDR97 PRSS23 SETX NDUFA12 RTL10
Column: 41388_2019_868_MOESM2_ESM.xlsx-Supplementary_Table_1-Unnamed_340
Caption: frequency of copy number gains and losses recapitulated findings from previous studies (Supplementary Fig. **1a–d**)  Supplementary Tables (PDF)

Genes (12): DIABLO CATSPERQ KCTD17 ERP44 FAHD1 CNOT1 POU2F1 RALGAPA2 PLAAT3 DRC2 EPS8L3 ARAP3
Column: 41388_2019_868_MOESM2_ESM.xlsx-Supplementary_Table_1-Unnamed_341
Caption: frequency of copy number gains and losses recapitulated findings from previous studies (Supplementary Fig. **1a–d**)  Supplementary Tables (PDF)

Genes (11): TREH KDM4C RSPO2 TIPE2 PLCZ1 SAXO6 CISD3 POU3F1 PHLPP2 CCDC134 FBXL17
Column: 41388_2019_868_MOESM2_ESM.xlsx-Supplementary_Table_1-Unnamed_342
Caption: frequency of copy number gains and losses recapitulated findings from previous studies (Supplementary Fig. **1a–d**)  Supplementary Tables (PDF)

Genes (13): C1orf54 PPOX ZBTB43 LACRT YPEL3 ADM2 GSDMA ANKS1B RAB22A PDXDC1 SLC10A5 PTGDR2 YTHDC2
Column: 41388_2019_868_MOESM2_ESM.xlsx-Supplementary_Table_1-Unnamed_343
Caption: frequency of copy number gains and losses recapitulated findings from previous studies (Supplementary Fig. **1a–d**)  Supplementary Tables (PDF)

Genes (13): SLCO2B1 SPATC1 PPP1R8 SMC5 SLC30A5 COXFA4L2 VTCN1 SLC24A3 FOXRED2 SMG1 FMNL3 PRCD TLCD3B
Column: 41388_2019_868_MOESM2_ESM.xlsx-Supplementary_Table_1-Unnamed_344
Caption: frequency of copy number gains and losses recapitulated findings from previous studies (Supplementary Fig. **1a–d**)  Supplementary Tables (PDF)

Genes (14): IFT38 CENPH TTLL7 LONP2 CHPT1 PPT1 BAIAP2L2 FAM120A CA13 CEP164 SLC25A47 CERS5 CAVIN1 NDRG3
Column: 41388_2019_868_MOESM2_ESM.xlsx-Supplementary_Table_1-Unnamed_345
Caption: frequency of copy number gains and losses recapitulated findings from previous studies (Supplementary Fig. **1a–d**)  Supplementary Tables (PDF)

Genes (12): SCUBE1 GRAMD2B PRCC DNAI4 GGA2 ATP23 XKR9 NUP107 ZP1 SLC12A5 PMPCA PRSS27
Column: 41388_2019_868_MOESM2_ESM.xlsx-Supplementary_Table_1-Unnamed_346
Caption: frequency of copy number gains and losses recapitulated findings from previous studies (Supplementary Fig. **1a–d**)  Supplementary Tables (PDF)

Genes (13): TMCC3 ERLN ZNF512B ZNF423 SHANK2 VPS13A RPAP2 TRABD CEP170B SPNS1 PRKAA2 PCYOX1L PCED1B
Column: 41388_2019_868_MOESM2_ESM.xlsx-Supplementary_Table_1-Unnamed_347
Caption: frequency of copy number gains and losses recapitulated findings from previous studies (Supplementary Fig. **1a–d**)  Supplementary Tables (PDF)

Genes (14): ASTN2 MAVS TEDC1 MARCHF9 RBM12B LGALS9B NPIPB3 PPM1H FAM234A KDM2A DENND2D SH3TC2 PRKAB2 PNPLA3
Column: 41388_2019_868_MOESM2_ESM.xlsx-Supplementary_Table_1-Unnamed_348
Caption: frequency of copy number gains and losses recapitulated findings from previous studies (Supplementary Fig. **1a–d**)  Supplementary Tables (PDF)

Genes (13): KLHL10 WLS SRGAP1 AGTPBP1 COQ10A KAT8 PRKACB CD300LD TXNDC15 IGSF9B MAPK8IP3 THAP7 PREX1
Column: 41388_2019_868_MOESM2_ESM.xlsx-Supplementary_Table_1-Unnamed_349
Caption: frequency of copy number gains and losses recapitulated findings from previous studies (Supplementary Fig. **1a–d**)  Supplementary Tables (PDF)

Genes (13): MAFA MCTP1 C14orf39 PITPNM2 APOL6 EBF4 WDR24 PKN2 ZCCHC14 ENDOD1 RPF1 TEN1 BICD2
Column: 41388_2019_868_MOESM2_ESM.xlsx-Supplementary_Table_1-Unnamed_350
Caption: frequency of copy number gains and losses recapitulated findings from previous studies (Supplementary Fig. **1a–d**)  Supplementary Tables (PDF)

Genes (13): FKBP15 EXPH5 CCDC85C EP400 PSMA5 PTCD2 GSE1 SIKE1 CAPZA3 TRAF7 COL20A1 IL40 APOL5
Column: 41388_2019_868_MOESM2_ESM.xlsx-Supplementary_Table_1-Unnamed_351
Caption: frequency of copy number gains and losses recapitulated findings from previous studies (Supplementary Fig. **1a–d**)  Supplementary Tables (PDF)

Genes (11): TARS2 ATG2A KRT71 APOL4 NDFIP1 DHX37 PSMB2 GDF6 MYH7B ARL6IP1 FLYWCH1
Column: 41388_2019_868_MOESM2_ESM.xlsx-Supplementary_Table_1-Unnamed_352
Caption: frequency of copy number gains and losses recapitulated findings from previous studies (Supplementary Fig. **1a–d**)  Supplementary Tables (PDF)

Genes (13): MSL1 FBRSL1 XPO6 LARP4 HAGHL APOL3 RBIS PSMB4 NCOA5 ECPAS PHLDB1 FBXO38 TRIM45
Column: 41388_2019_868_MOESM2_ESM.xlsx-Supplementary_Table_1-Unnamed_353
Caption: frequency of copy number gains and losses recapitulated findings from previous studies (Supplementary Fig. **1a–d**)  Supplementary Tables (PDF)

Genes (14): PSMD4 GANAB YIPF5 TRIB3 SERPINA9 SAMD12 EXOSC2 SLC2A13 KATNIP ANKRD13C KRT27 DDX55 OR11H1 NUDT16L1
Column: 41388_2019_868_MOESM2_ESM.xlsx-Supplementary_Table_1-Unnamed_354
Caption: frequency of copy number gains and losses recapitulated findings from previous studies (Supplementary Fig. **1a–d**)  Supplementary Tables (PDF)

Genes (12): CLEC16A MBD6 TP53INP2 SNX27 METTL26 PTAFR TIGD6 SLFN14 GUCD1 NEUROD4 NCS1 FAM168A
Column: 41388_2019_868_MOESM2_ESM.xlsx-Supplementary_Table_1-Unnamed_355
Caption: frequency of copy number gains and losses recapitulated findings from previous studies (Supplementary Fig. **1a–d**)  Supplementary Tables (PDF)

Genes (11): NTN4 ANP32E ARHGEF25 PTGER3 TDRD7 SPRY4 SELENOO MGRN1 MCRIP2 DTX4 RPRD1B
Column: 41388_2019_868_MOESM2_ESM.xlsx-Supplementary_Table_1-Unnamed_356
Caption: frequency of copy number gains and losses recapitulated findings from previous studies (Supplementary Fig. **1a–d**)  Supplementary Tables (PDF)

Genes (14): NUDT12 TRPV4 SLC44A1 PTGFR SLC25A18 ATMIN AGAP2 C8orf82 STAC2 SLX4 SIK2 OVOL2 VANGL1 VSX2
Column: 41388_2019_868_MOESM2_ESM.xlsx-Supplementary_Table_1-Unnamed_357
Caption: frequency of copy number gains and losses recapitulated findings from previous studies (Supplementary Fig. **1a–d**)  Supplementary Tables (PDF)

Genes (12): ST6GALNAC5 ANGPTL2 PTGFRN SLC35F4 TGIF2 LHX5 L3MBTL2 NCAPD3 DCD SLC4A9 RPGRIP1L DCTN5
Column: 41388_2019_868_MOESM2_ESM.xlsx-Supplementary_Table_1-Unnamed_358
Caption: frequency of copy number gains and losses recapitulated findings from previous studies (Supplementary Fig. **1a–d**)  Supplementary Tables (PDF)

Genes (12): PTGS2 ZNF629 GNPTG ARHGEF12 COX8C GPR61 BORCS5 TBC1D10A ATG10 CDH26 NUP188 ARHGAP9
Column: 41388_2019_868_MOESM2_ESM.xlsx-Supplementary_Table_1-Unnamed_359
Caption: frequency of copy number gains and losses recapitulated findings from previous studies (Supplementary Fig. **1a–d**)  Supplementary Tables (PDF)

Genes (13): IKZF4 TM2D1 MUCL1 SLC25A2 HDAC10 COTL1 KRT26 GLYR1 FASTKD5 ASPG QSOX1 CDK20 SIK3
Column: 41388_2019_868_MOESM2_ESM.xlsx-Supplementary_Table_1-Unnamed_360
Caption: frequency of copy number gains and losses recapitulated findings from previous studies (Supplementary Fig. **1a–d**)  Supplementary Tables (PDF)

Genes (13): EFCAB5 REG4 MLYCD PTPRC RAB15 RIGI LRRK2 GLIS2 SPATA9 SUDS3 KREMEN1 KCNK15 CLCF1
Column: 41388_2019_868_MOESM2_ESM.xlsx-Supplementary_Table_1-Unnamed_361
Caption: frequency of copy number gains and losses recapitulated findings from previous studies (Supplementary Fig. **1a–d**)  Supplementary Tables (PDF)

Genes (13): ACTR6 NOMO1 HORMAD1 PTPRF AARD DHX35 FAM186A VSIG2 GPT2 ZNRF3 TMIGD1 TSSK1B RABGAP1
Column: 41388_2019_868_MOESM2_ESM.xlsx-Supplementary_Table_1-Unnamed_362
Caption: frequency of copy number gains and losses recapitulated findings from previous studies (Supplementary Fig. **1a–d**)  Supplementary Tables (PDF)

Genes (14): CEMIP2 ASCC2 SYDE2 PEX19 OR10P1 MANBAL ARB2A TBPL2 BACE1 CCL4L2 TBC1D15 LRRC24 ZSCAN10 TPSD1
Column: 41388_2019_868_MOESM2_ESM.xlsx-Supplementary_Table_1-Unnamed_363
Caption: frequency of copy number gains and losses recapitulated findings from previous studies (Supplementary Fig. **1a–d**)  Supplementary Tables (PDF)

Genes (11): SF3B3 NFATC2IP ZNF644 SPMAP1 FAM89B C12orf43 TOMM20L NAPB SDR9C7 ABCD3 TMEM245
Column: 41388_2019_868_MOESM2_ESM.xlsx-Supplementary_Table_1-Unnamed_364
Caption: frequency of copy number gains and losses recapitulated findings from previous studies (Supplementary Fig. **1a–d**)  Supplementary Tables (PDF)

Genes (9): RAB3B FRRS1L RTL6 ABCC11 ADGRV1 RHEBL1 QPRT LRRC8C SLC17A9
Column: 41388_2019_868_MOESM2_ESM.xlsx-Supplementary_Table_1-Unnamed_365
Caption: frequency of copy number gains and losses recapitulated findings from previous studies (Supplementary Fig. **1a–d**)  Supplementary Tables (PDF)

Genes (12): VPS33A SLC24A2 ELMO2 PCBD2 NKD1 POLDIP3 LYLDT1 RAB13 SGIP1 ARL5C CES3 POLA2
Column: 41388_2019_868_MOESM2_ESM.xlsx-Supplementary_Table_1-Unnamed_366
Caption: frequency of copy number gains and losses recapitulated findings from previous studies (Supplementary Fig. **1a–d**)  Supplementary Tables (PDF)

Genes (14): CIZ1 RTL1 ZNF335 SRRM2 RSRC2 ZNF641 POLR3GL BMERB1 KRT39 TRIM29 ZNF704 UTP15 C22orf23 RABGGTB
Column: 41388_2019_868_MOESM2_ESM.xlsx-Supplementary_Table_1-Unnamed_367
Caption: frequency of copy number gains and losses recapitulated findings from previous studies (Supplementary Fig. **1a–d**)  Supplementary Tables (PDF)

Genes (13): RAB38 ANKEF1 TMEM179 RHOT2 PROK1 MYO18A AACS ZCCHC9 ADAT1 DNAJB5 OR10AD1 MYO18B RAP1A
Column: 41388_2019_868_MOESM2_ESM.xlsx-Supplementary_Table_1-Unnamed_368
Caption: frequency of copy number gains and losses recapitulated findings from previous studies (Supplementary Fig. **1a–d**)  Supplementary Tables (PDF)

Genes (12): HEATR4 DCAF12 EFCAB7 CHST5 NUP37 GRAPL CADM1 CFAP119 RAP1GAP SP7 PHF5A PSD2
Column: 41388_2019_868_MOESM2_ESM.xlsx-Supplementary_Table_1-Unnamed_369
Caption: frequency of copy number gains and losses recapitulated findings from previous studies (Supplementary Fig. **1a–d**)  Supplementary Tables (PDF)

Genes (12): NABP2 RBBP4 KLHL22 FLRT1 GTSF1 WHRN PCIF1 PSRC1 ARL2BP ZNF598 MROH6 SLF1
Column: 41388_2019_868_MOESM2_ESM.xlsx-Supplementary_Table_1-Unnamed_370
Caption: frequency of copy number gains and losses recapitulated findings from previous studies (Supplementary Fig. **1a–d**)  Supplementary Tables (PDF)

Genes (11): SCX DDX54 OR10A7 NELFB SHISAL1 CARHSP1 RFX5 PANX1 FAM217B ZBED3 PLEKHD1
Column: 41388_2019_868_MOESM2_ESM.xlsx-Supplementary_Table_1-Unnamed_371
Caption: frequency of copy number gains and losses recapitulated findings from previous studies (Supplementary Fig. **1a–d**)  Supplementary Tables (PDF)

Genes (11): NOC4L PRDX5 SHANK3 ATG4C RGS1 NECAB3 ORC6 KRT74 NIPSNAP3A GFM2 SPSB3
Column: 41388_2019_868_MOESM2_ESM.xlsx-Supplementary_Table_1-Unnamed_372
Caption: frequency of copy number gains and losses recapitulated findings from previous studies (Supplementary Fig. **1a–d**)  Supplementary Tables (PDF)

Genes (12): GNPTAB TIGD7 EDC4 CYSTM1 H4C16 DGCR6L POU2F3 NSMF TBC1D3B STRIP1 RGS2 GFRA4
Column: 41388_2019_868_MOESM2_ESM.xlsx-Supplementary_Table_1-Unnamed_373
Caption: frequency of copy number gains and losses recapitulated findings from previous studies (Supplementary Fig. **1a–d**)  Supplementary Tables (PDF)

Genes (12): GPSM1 CDH22 MEGF10 MYLK3 B3GNT4 TBC1D3C BRMS1 PLA2G15 DOCK7 FABP9 RGS4 ERP27
Column: 41388_2019_868_MOESM2_ESM.xlsx-Supplementary_Table_1-Unnamed_374
Caption: frequency of copy number gains and losses recapitulated findings from previous studies (Supplementary Fig. **1a–d**)  Supplementary Tables (PDF)

Genes (13): CCL3L3 RGS13 TCTN1 RIMBP3 C14orf180 FABP12 SPINK7 GZF1 TP53TG3 FGD4 ZNF697 COG7 CATSPERZ
Column: 41388_2019_868_MOESM2_ESM.xlsx-Supplementary_Table_1-Unnamed_375
Caption: frequency of copy number gains and losses recapitulated findings from previous studies (Supplementary Fig. **1a–d**)  Supplementary Tables (PDF)

Genes (12): SPZ1 TPSG1 RGS16 NEXN SNX29 FER1L6 VPS16 GAPVD1 MICALL1 CHRDL2 AEBP2 ACSS3
Column: 41388_2019_868_MOESM2_ESM.xlsx-Supplementary_Table_1-Unnamed_376
Caption: frequency of copy number gains and losses recapitulated findings from previous studies (Supplementary Fig. **1a–d**)  Supplementary Tables (PDF)

Genes (10): ASB8 ANAPC15 PCED1A TUBGCP6 OGFOD2 RAB26 ZNF764 RHCE PHF19 SMIM3
Column: 41388_2019_868_MOESM2_ESM.xlsx-Supplementary_Table_1-Unnamed_377
Caption: frequency of copy number gains and losses recapitulated findings from previous studies (Supplementary Fig. **1a–d**)  Supplementary Tables (PDF)

Genes (11): ZNF658 KIAA1671 RHD SLC13A3 ORAI3 COG4 HENMT1 TSLP VPS37B MYL6B ZDHHC5
Column: 41388_2019_868_MOESM2_ESM.xlsx-Supplementary_Table_1-Unnamed_378
Caption: frequency of copy number gains and losses recapitulated findings from previous studies (Supplementary Fig. **1a–d**)  Supplementary Tables (PDF)

Genes (12): HPS4 RIT1 LPIN3 BBS10 KRT72 ABCC12 TMEM186 GPR179 FCHSD1 MYSM1 SPATA31A7 ATL3
Column: 41388_2019_868_MOESM2_ESM.xlsx-Supplementary_Table_1-Unnamed_379
Caption: frequency of copy number gains and losses recapitulated findings from previous studies (Supplementary Fig. **1a–d**)  Supplementary Tables (PDF)

Genes (11): MACIR SPRING1 PRICKLE1 RLF MRPS26 PRRT2 FBXW2 MROH1 FBXO47 TSKU PLEKHG4
Column: 41388_2019_868_MOESM2_ESM.xlsx-Supplementary_Table_1-Unnamed_380
Caption: frequency of copy number gains and losses recapitulated findings from previous studies (Supplementary Fig. **1a–d**)  Supplementary Tables (PDF)

Genes (11): SCARF2 LYRM7 SPAG8 RNASEL DDRGK1 BCDIN3D OMA1 SH2B1 ERI2 HINFP PIP4K2C
Column: 41388_2019_868_MOESM2_ESM.xlsx-Supplementary_Table_1-Unnamed_381
Caption: frequency of copy number gains and losses recapitulated findings from previous studies (Supplementary Fig. **1a–d**)  Supplementary Tables (PDF)

Genes (13): GDAP1L1 ALG10B OC90 RNF2 LRRC42 STX1B CCDC196 TCTN2 SLC25A46 GGTLC2 OR1J4 REXO2 TBC1D10B
Column: 41388_2019_868_MOESM2_ESM.xlsx-Supplementary_Table_1-Unnamed_382
Caption: frequency of copy number gains and losses recapitulated findings from previous studies (Supplementary Fig. **1a–d**)  Supplementary Tables (PDF)

Genes (10): NAA25 SGF29 ZNF500 OR2K2 RNPEP XTBD1 GBP4 C2CD3 LMF2 CCDC88C
Column: 41388_2019_868_MOESM2_ESM.xlsx-Supplementary_Table_1-Unnamed_383
Caption: frequency of copy number gains and losses recapitulated findings from previous studies (Supplementary Fig. **1a–d**)  Supplementary Tables (PDF)

Paper: PMC6756070 (part 5 of 7)
